Gene lists read by software from the paper's tables and supplementary files (Rummagene). Names were converted to human gene symbols, whatever the organism studied; row order is not kept.

Genes (11): CSF1R, ENTPD1, CX3CR1, CCR4, CCR8, ITGAE, CCL21, MSLN, CCL19, GPC3, CXCL11
Column: fimmu-13-830292.nxml--Expressed_chemokine_receptor_ligand
Caption: studied axis, this chapter mainly focuses on PD-1/PD-L1 inhibition in CAR-T cell therapy ( **Table 9**)  Summary of preclinical studies on CAR-T cells to overcome the inhibitory effect of ICsHER-2GD2FAPMUC16EGFRCAIXMSLNPSCACD133GPC3EGFRvIII

Genes (9): EGFR, CA9, PROM1, GPC3, MUC16, MSLN, FAP, ERBB2, PSCA
Column: fimmu-13-830292.nxml--Targeted_antigen

Paper: PMC8861853
